Paper: PMC11126514
Source: Rummagene, which extracts columns of genes from supplementary tables. Genes are given as human symbols even where the study used another organism, and not in the table's order.

Column: 12072_2023_10636_MOESM1_ESM.docx-2-Name
Genes (10): B2M, CYP7A1, CYP8B1, DEFA5, FGF19, FGFR4, NR0B2, NR1H4, OCLN, TJP1

Column: 12072_2023_10636_MOESM1_ESM.docx-2-Gene
Genes (12): B2M, CYP7A1, CYP8B1, DEFA5, FGF19, FGFR4, NR0B2, NR1H4, OCLN, SLC51A, SLC51B, TJP1

Column: 12072_2023_10636_MOESM1_ESM.docx-3-Liver
Genes (9): CYP7A1, CYP8B1, DEFA5, FGF19, FGFR4, NR0B2, NR1H4, OCLN, TJP1
